Source: Rummagene, which extracts columns of genes from supplementary tables. Genes are given as human symbols even where the study used another organism, and not in the table's order.

Genes (12): OSBPL1A, PDZD2, TTC19, NR3C1, AMOTL1, HNRNPC, WDR1, LIG3, SMUG1, NSUN5, ZFPM1, KANK2
Column: 41467_2022_33722_MOESM10_ESM.xlsx-Extended_Data_Table_8-Genes
Caption: showed that the DeMA genes were enriched in processes contributing to CM cell composition (**8**)  Supplementary Data 8

Paper: PMC9550772
